Paper: PMC3271860
Source: Rummagene, which extracts columns of genes from supplementary tables. Genes are given as human symbols even where the study used another organism, and not in the table's order.

Column: v1.xml-Table_1-GeneSymbol
Genes (9): CNTN1, IGFBP3, MCAM, NEDD9, NTS, PAPPA, SH2D2A, SNAP25, TGM2
